Gene lists read by software from the paper's tables and supplementary files (Rummagene). Names were converted to human gene symbols, whatever the organism studied; row order is not kept.

Genes (28): CXCR5, CXCR4, IL4R, CD19, CD24, CD80, SPN, CD38, CD44, CD274, CD22, BTLA, CD72, CD79B, ITGA4, FCER2, CCR4, CD200, CD48, CD86, CD40, PTPRC, CD83, CD27, CR2, MME, CD84, TNFRSF8
Column: 41467_2022_34408_MOESM7_ESM.xlsx-MC-A_vs_MC-B-Unnamed_1; 41467_2022_34408_MOESM7_ESM.xlsx-MC-A_vs_Not_MC-A-Unnamed_1; 41467_2022_34408_MOESM7_ESM.xlsx-MC-B_vs_Not_MC-B-Unnamed_1; 41467_2022_34408_MOESM7_ESM.xlsx-MC-C_vs_Not_MC-C-Unnamed_1; 41467_2022_34408_MOESM7_ESM.xlsx-MC-D_vs_Not_MC-D-Unnamed_1; and 6 more
Caption: emanate outward from the more centrally located MC types A and B (Supplementary Fig. **4**)  Supplementary Data 4

Genes (15): CD86, CD38, SPN, CD27, BTLA, CD274, CD19, IL4R, CD22, CXCR4, MME, CD83, TNFRSF8, CD40, CXCR5
Column: 41467_2022_34408_MOESM7_ESM.xlsx-MC-A_vs_MC-B-Unnamed_4
Caption: emanate outward from the more centrally located MC types A and B (Supplementary Fig. **4**)  Supplementary Data 4

Genes (13): CD44, PTPRC, CD84, CD79B, CD200, CD48, ITGA4, CD80, FCER2, CD24, CCR4, CR2, CD72
Column: 41467_2022_34408_MOESM7_ESM.xlsx-MC-A_vs_MC-B-Unnamed_5
Caption: emanate outward from the more centrally located MC types A and B (Supplementary Fig. **4**)  Supplementary Data 4

Genes (8): CD86, MME, CD274, CD40, CD22, CD38, IL4R, FCER2
Column: 41467_2022_34408_MOESM7_ESM.xlsx-MC-A_vs_Not_MC-A-Unnamed_4
Caption: emanate outward from the more centrally located MC types A and B (Supplementary Fig. **4**)  Supplementary Data 4

Genes (20): CD80, ITGA4, CD83, CD84, CD24, CXCR4, CD72, CD200, BTLA, CR2, TNFRSF8, CD79B, CXCR5, CCR4, SPN, CD19, CD48, CD27, PTPRC, CD44
Column: 41467_2022_34408_MOESM7_ESM.xlsx-MC-A_vs_Not_MC-A-Unnamed_5
Caption: emanate outward from the more centrally located MC types A and B (Supplementary Fig. **4**)  Supplementary Data 4

Genes (17): CD72, CD274, CD27, CD19, CXCR5, CD48, CD79B, CD24, PTPRC, CD84, CR2, CD200, CD44, CD80, CCR4, ITGA4, TNFRSF8
Column: 41467_2022_34408_MOESM7_ESM.xlsx-MC-B_vs_Not_MC-B-Unnamed_4
Caption: emanate outward from the more centrally located MC types A and B (Supplementary Fig. **4**)  Supplementary Data 4

Genes (11): MME, CXCR4, IL4R, CD83, CD22, BTLA, SPN, CD38, FCER2, CD86, CD40
Column: 41467_2022_34408_MOESM7_ESM.xlsx-MC-B_vs_Not_MC-B-Unnamed_5
Caption: emanate outward from the more centrally located MC types A and B (Supplementary Fig. **4**)  Supplementary Data 4

Genes (26): BTLA, CD40, CD274, IL4R, ITGA4, CD27, CD24, CD19, CD84, CD22, TNFRSF8, CCR4, CD200, CXCR4, CD83, CXCR5, CD72, CD44, FCER2, CR2, CD80, CD86, CD38, SPN, CD48, PTPRC
Column: 41467_2022_34408_MOESM7_ESM.xlsx-MC-C_vs_Not_MC-C-Unnamed_5; 41467_2022_34408_MOESM7_ESM.xlsx-MC-Mem_vs_Not_MC-Mem-Unnamed_4
Caption: emanate outward from the more centrally located MC types A and B (Supplementary Fig. **4**)  Supplementary Data 4

Genes (26): ITGA4, CD84, FCER2, CD83, CD40, CD80, CD48, CXCR4, SPN, CD200, CR2, MME, TNFRSF8, IL4R, CD274, CD72, CD22, BTLA, CD86, CXCR5, CD27, CD38, CCR4, CD44, CD19, PTPRC
Column: 41467_2022_34408_MOESM7_ESM.xlsx-MC-D_vs_Not_MC-D-Unnamed_5
Caption: emanate outward from the more centrally located MC types A and B (Supplementary Fig. **4**)  Supplementary Data 4

Genes (5): TNFRSF8, CD24, MME, CD79B, CD27
Column: 41467_2022_34408_MOESM7_ESM.xlsx-MC-E_vs_Not_MC-E-Unnamed_4
Caption: emanate outward from the more centrally located MC types A and B (Supplementary Fig. **4**)  Supplementary Data 4

Genes (23): CD80, ITGA4, CD40, CD22, CD83, BTLA, IL4R, CR2, CXCR5, CD38, CD86, CD200, CD84, CD19, FCER2, CCR4, CD72, CXCR4, SPN, PTPRC, CD48, CD274, CD44
Column: 41467_2022_34408_MOESM7_ESM.xlsx-MC-E_vs_Not_MC-E-Unnamed_5
Caption: emanate outward from the more centrally located MC types A and B (Supplementary Fig. **4**)  Supplementary Data 4

Genes (23): SPN, CD86, PTPRC, CXCR5, CD38, CD274, CD200, CD27, CXCR4, IL4R, CD72, ITGA4, CD44, CD83, CD40, TNFRSF8, CD24, CD19, BTLA, FCER2, CD80, CD84, CD48
Column: 41467_2022_34408_MOESM7_ESM.xlsx-MC-F_vs_Not_MC-F-Unnamed_4
Caption: emanate outward from the more centrally located MC types A and B (Supplementary Fig. **4**)  Supplementary Data 4

Genes (26): BTLA, ITGA4, CR2, CD38, TNFRSF8, CXCR4, CD22, CCR4, CD274, CD200, CD40, PTPRC, CD79B, CD86, CD27, FCER2, CD19, CD44, IL4R, CD83, CD72, SPN, CD48, CXCR5, CD80, CD84
Column: 41467_2022_34408_MOESM7_ESM.xlsx-MC-Nav_vs_Not_MC-Nav-Unnamed_4
Caption: emanate outward from the more centrally located MC types A and B (Supplementary Fig. **4**)  Supplementary Data 4

Genes (27): CR2, CD38, FCER2, CD19, CD27, CD22, CD274, PTPRC, CCR4, IL4R, BTLA, CD72, CD48, CXCR4, MME, CD200, SPN, TNFRSF8, CD44, CD40, ITGA4, CD84, CXCR5, CD83, CD79B, CD86, CD80
Column: 41467_2022_34408_MOESM7_ESM.xlsx-MC-Others_vs_Not_MC-Others-Unnamed_4
Caption: emanate outward from the more centrally located MC types A and B (Supplementary Fig. **4**)  Supplementary Data 4

Genes (702): PER1, CD83, USP12, MAST4, FCRLB, RPRD1B, HOPX, ABHD5, FBLN2, AKAP19, ADGRE5, ST3GAL5, MARCKS, IFI30, TXLNB, TCL1B, ITGB2, RNF11, BEX3, TNKS, CYRIA, RGS16, ALG2, HMGN1, CARD16, CHST15, PIK3CA, CD53, TRIB3, ALCAM, TTN, TFEC, ZNF10, DERL3, PRMT9, MFHAS1, ZNF280B, PTAFR, ATP10D, BFSP2, FAM3C, NME4, IGLL1, TSPO, LUZP1, MT1X, PDCL, ACSM3, OSER1, AIG1, HTR3A, KLF7, SAMD9L, RIC3, PDE4B, LEPROTL1, AMN, USP53, CCL28, PIM2, ARHGAP9, RGS1, TNF, TFDP2, CYTH4, GNG7, FBXW8, LAPTM5, SCOC, CXCR5, SCIMP, TCTN1, CARMIL1, LCK, CD24, KCNN4, MARCKSL1, DPF3, MDFIC, KCNK12, PTPN12, RASSF6, CEBPB, LAMP1, IGLL5, HAGHL, CD40, RTN4IP1, ITM2A, MILR1, PDIA4, NICOL1, FAIM, CFAP20DC, GM2A, PTPRJ, S100A10, LSM2, NR4A2, ZFAT, PDGFD, PRKCB, ARL5B, CREM, CADPS, PRCP, TNFRSF21, TRMO, ASB2, SND1, IFIT2, KIDINS220, TASOR2, SIT1, COL19A1, SLC7A7, MGLL, SPATA2L, YARS1, LIMS1, LY86, PKHD1L1, GABARAPL1, NLRP1, GMFG, SNTA1, HSPA1A, LIMA1, SLC9D1, MT2A, RHOBTB2, MYADM, SERTAD2, ZNG1E, IGSF10, DCAF12, AGPAT5, TNFAIP3, CRIP1, PIK3IP1, ESR2, KDM5D, DDX3Y, UGT2B17, DENND5A, PSMB9, ZNF581, CD44, TMEM67, USP36, PRPSAP2, SULT1A1, UBE2D1, MICU2, MNMIP1, FCRL2, SYBU, LSM6, MAT2A, BEX4, EIF4EBP1, CCDC50, TTLL5, MTHFD2L, BBC3, KLHL42, BACH1, CDKN1A, CHRNA1, CCDC14, GPR160, EFHC1, CLCN3, PCDH9, VGLL4, TFPI2, TSTD1, RBM3, PTPN22, TKT, MAGED2, CD69, CTSH, RRAS2, SIK1, HSPBAP1, TBL1X, PPDPF, FAM111A, RHBDF2, GCHFR, PRKCD, DTD1, SLA, ADA, MAPK10, FOLR2, SEMA7A, NLRP4, PPP2R5B, CD70, SYTL2, ARIH1, CAMP, SSBP2, LSP1, CKLF, ISG15, TCL1A, DDX11, GEN1, NLRC5, NET1, PLD4, SPIB, ARL4C, RAD17, KCNIP2, STK40, ARL2BP, SREBF2, TOX, RHOB, CARD19, DOK7, MAFB, ACTG1, PARP11, MAP2K6, KLF12, SPON1, WDR81, GRAMD1C, PRR7, TSPAN3, SQLE, IMPDH2, FOXP1, LONRF1, SYTL4, SLAMF6, BMP3, TCEAL8, PID1, MCRIP2, RASA3, PYHIN1, FZD3, N4BP2, RNGTT, EIF4A3, LGALS1, IFT22, RND1, UBE2L6, HS2ST1, ADARB1, EPB41L5, SPAG16, TSPYL1, ELL2, FADS3, TAP2, NR4A1, CCDC107, FLNA, CFAP251, RNF144B, CPLANE1, GSAP, LYPLAL1, ALOX5AP, SHCBP1, RORA, RASL11A, KIAA0040, TCEAL3, CLEC2B, STAG3, FCGRT, ABCG1, RUBCNL, GNA13, HS3ST1, CHI3L2, ODF2L, CTSS, SH2D3A, DUSP4, EEIG1, PCDHGA10, DTX1, HEXB, TRANK1, BCAR3, LSM10, GPR137B, PATL2, TENT5C, CELF2, MED12L, MGAT4A, TSC22D3, ETV7, MID1IP1, ZEB2, SLC2A5, LDLRAD4, PTPRE, CNOT1, TCTA, CD27, CCDC152, HDHD3, ANK1, IRF2BP2, LMO2, HSPA4, ASNS, PHYH, MAN2A1, DUSP22, SIRAL2, N4BP2L1, EYA3, PTOV1, C12orf75, BTG3, ILDR1, SC5D, ACP5, ABCA5, CD9, GATD3, TTC9, NR4A3, ZDHHC14, PTRH1, VCL, JUND, PRKCA, PIM1, KDM5B, UTRN, PRXL2C, IFNGR1, FAM162A, RPL32, HSD17B12, NT5C3B, SLC35E3, EHMT1, CCDC126, MAP9, TRAM2, SWAP70, DAAM1, CAMK2B, GMDS, ZBTB21, CNR1, CD59, WDR19, CYB5A, RNF180, RPGR, XPC, BARX2, CDKN2A, GNG11, HLA-DPB1, DEDD2, DOP1B, CD99, PIP4K2A, C2orf76, COBLL1, LMO7, ACY3, XAF1, MSMO1, SH3RF1, NIBAN3, STK17A, DNAJB1, ATXN1, MPEG1, TXNIP, POLD4, CCDC106, TUBB2A, DENND3, GLRA3, CHLSN, ANKRD30BL, S1PR2, CENPM, SELL, ACTB, RRP1B, TLE5, ASAP1, ALDH2, CAMK1, PAQR4, TCEAL1, TMEM192, INO80C, PRAG1, CD72, PARM1, NEIL1, CAPG, MAP1LC3B2, INPP5F, HSBP1L1, TCF4, ZNF318, TM7SF2, CCDC167, HLTF, CSNK1E, TSPYL4, SLC25A42, ZFAND2A, RGCC, APOBEC3G, NRGN, IFT43, SRGN, TAGAP, PSIP1, BTNL9, POU2AF3, NFATC2, MAPK13, ZNF117, RASGEF1B, MPST, LSR, SLCO5A1, ZMAT1, SQOR, BMP2K, WWC3, SARAF, PRDM15, PYURF, ROBO1, SIDT1, NELL2, RHEX, ID1, PLEKHG1, SLC2A3, NIBAN1, CD180, PIP5K1B, TLE1, LRRC28, ITGB1, ARL4A, NBPF14, CLIC4, SCPEP1, SLC20A1, S1PR4, HINT3, SPTBN1, SP110, PRCD, STXBP6, ASB13, VAV3, CD84, APBB1, RALGPS2, CIB1, AP1S3, BAIAP2L1, MZB1, CIITA, SBF1, SHISA8, EPS8L2, ACSL1, GLUL, ST3GAL1, BAG3, ZYX, FGD3, DNPH1, EIF1AY, GLB1, DDX5, GCNT1, INSIG1, FUCA1, ERO1B, P2RY10, IFNAR2, PNISR, IER2, PTPRN2, PCLO, RPL21, TCEAL4, DHRS9, ICOSLG, GALNT1, ISCA1, HES1, SLC35D2, JCHAIN, CCDC141, ARL6IP5, SEC61B, SIGIRR, RRP12, HSPA5, CD1C, RPS4Y1, ERAP2, INKA1, EML6, GPX1, GALNT2, UBAC2, SMAP2, NPIPB11, TBC1D14, QPCT, PHF6, ADAM19, NTNG1, CLNK, SYT17, STAMBPL1, RNASEH2B, TP53INP1, MYH11, NCOA7, SH2D3C, PGM2L1, SSBP4, MGMT, TNS3, MVD, MMP7, SMIM8, KDM6B, FCMR, PRPSAP1, TAP1, BTN3A2, IFNGR2, CHST11, BTN3A3, SYT11, ATF5, ITPR1, RPL14, PRKAB1, PLK2, ISOC1, IL4I1, GSTA4, RGS9, ZNF101, ADAM28, BCAS2, EFNB2, PLP2, MT1F, BIN1, SGCE, NUP214, RPL8, PSMB8, TMEM107, EEPD1, WEE1, BDH2, NAB1, DDAH2, ARHGAP4, ITM2B, MTSS1, DNER, E2F5, EVI2A, P2RY8, MYO1G, B2M, SSBP3, NCK1, HSPA1B, YPEL5, RPS6, GPR183, CPNE3, JMY, DNAJA4, RUBCN, NLK, OAS1, TMBIM1, YBX3, PSME4, EBPL, SATB1, SNX22, MAPRE2, C9orf72, CAPN2, FDFT1, AMDHD2, HSD17B11, NDRG3, ARHGAP10, PNMA1, ARMH1, RPL10, HSPE1, AFF3, FCRL5, CD74, CASP4, ETV5, IFT57, ZBTB20, CYLD, PDE4D, SERPINA9, SEMA4D, CDCA7L, UTY, CDK13, SNAP23, HIP1R, ZFY, TADA3, PISD, ANKRD42, ROCK2, ENPP3, S100A6, BANK1, P2RX5, FAM184B, PLEK, BBLN, KDM4B, CLIP2, CCDC144A, ETS1, TBC1D17, ETV6, LYPD6B, COMTD1, CTNNA1, ADGRG5, CCL3, YPEL1, PHACTR1, ZNF487, ZNF331, HSPA6, YPEL2, ABCA1, NINJ1, PTK2B, ZNF350, GTSF1, SPATA2, SAMD9, PEG10, LITAF, GGCT, TEX9, ZNF154, IQSEC1, PITPNC1, ARF4, TGIF1, F8A1, DGCR6L, LAT2, FAM111B, TRIB2, AMFR, SH2B2, HOXA7, CXXC5, EPN2, OSR2, SGK1, UVRAG, BACE2, AMN1, RGS2, BEX2
Column: 41467_2022_34408_MOESM9_ESM.xlsx-DElist_AvsB_scRNAseq-Supplementary_Data_6_Differential_gene_expression_analysis_Gene_list_from_scRNA-seq_dataset
Caption: type A vs. 2 type B FL samples (Supplementary Fig. 12 and Supplementary Data **6**)  Supplementary Data 6

Genes (563): APC2, CD9, PVALB, STK33, CDK14, SHROOM3, BRIP1, SPTA1, RYR2, PRUNE2, SNAI2, PRICKLE1, ENPP3, SPRED2, ARHGAP44, ATP11A, SAMD13, PITPNC1, GCHFR, SPATA18, RHBDL3, CREB5, SNX22, LOXL2, VCL, NANOS1, PKD1L1, CRYBB1, PARP15, PTK6, CALCB, MAP1A, FMO5, PID1, TRIM9, FMO1, CD69, INF2, CCDC42, HAGHL, KCNIP2, YBX3, PPP1R26, MTCL2, SLC8A1, ATP1A2, CLIC6, GLI3, ABCG1, SYNGR3, TCL1B, TTLL9, NLRP7, ULBP1, CORO2B, ATP10D, UMODL1, GPER1, COXFA4L2, BEND5, CCR6, RASL11A, LGALSL, EFCAB5, P4HA2, CUX2, HOPX, CIBAR1, SLC1A1, SULT1A2, TCL1A, IGLL1, LRRC17, MYO3B, BNIP5, RIN2, ENTREP1, SMAD6, MSR1, TPPP, TET1, IFIT2, CCDC3, HCAR1, MST1R, CHAC1, MMP7, MATCAP2, EYA3, CD70, JPH4, MYOM2, FGL2, SMO, PCDHGA10, MAPK13, RGS6, EVA1B, NLRP14, MTSS1, CLNK, TAS1R1, FOXP1, GCM1, ID3, MTUS2, DSC3, GALNT14, MSX2, FSD1, SLC26A7, DOCK6, CHODL, BCAR3, C15orf62, SLC7A5, DENND3, ZBED2, ITPRIPL2, TMEM132B, DOP1B, ATAD3C, SH2B2, CRHBP, RHBDF2, SLC8A3, KLRK1, SPAG1, PITPNM3, AKAP12, TRIM55, FSD1L, TFPI2, GDPD5, COBL, SSBP3, HOXA2, SREBF2, SOX9, TBX10, HTRA3, KCNK10, GREB1, MMP17, TGIF1, TRMT9B, CCL22, PRDM15, MYL9, SPOCK1, HDGFL3, PLEKHG7, CDKL1, EYA2, CDHR3, KREMEN1, KCNN3, NTM, GRIN2A, NCR3, CRACD, CFAP91, PTPRS, CFAP20DC, CCDC138, DGKD, GLIS3, ANK3, FAM124A, CPS1, NIPAL2, SORL1, SLC35G1, GSTM4, SORCS3, AMFR, SDR16C5, ILDR1, BTNL9, POLR3G, AMH, NTNG1, VAT1L, QPCT, PGM5, ABTB2, HEG1, CAMK2B, KLHL30, CPXM1, PIP5K1B, SPIRE1, NGEF, TBX2, PHOSPHO1, ZNF300, TPTE2, CADM3, MED12L, GPR25, KIRREL3, C12orf75, SH3RF1, TCP10L, TNKS, FAM149A, BAIAP2L1, TNFRSF21, MAP2, DRC12, ATF5, MT1F, BMP3, ARHGEF37, RCOR1, TRPC6, HS3ST1, AKT3, PDE4B, MANSC4, PYHIN1, SOX5, CRYBA4, ANKS1B, ACSM3, NPIPB6, INAVA, LSAMP, SIRPA, PTGR1, LIMD1, COL19A1, FCHO2, DKKL1, H3-5, LDLRAD2, PRAME, EFNB2, ACY3, FOXD4, PRKCD, CBR3, HOXA3, FNDC1, N4BP3, ALDH2, LMO7, CCR9, PPM1E, KIAA0319, PDGFD, WFIKKN1, ATOH7, PTPN18, TMEM200C, KCNK17, ESRRB, STEAP1B, HPGD, SIT1, ME1, PTAFR, MYO5C, FNBP1L, TNFSF11, PLD4, RTN2, RHBDF1, ADAM23, CCDC13, GSTA4, NUGGC, KLHDC9, CUX1, SPTBN2, TMEM52B, MYO1E, DNER, CXCL5, SPOCK3, CCR10, CLMB, RNGTT, SPATA21, PLBD1, GTSF1L, IRF4, SNTA1, EXT1, PTPRJ, CCDC24, MOXD1, CAMSAP2, MPEG1, CHRNA1, KIAA0040, CRPPA, MAP2K6, DHRS9, TCF4, CCDC78, VNN2, COBLL1, RGS7, LRRC24, MEF2B, FSCN2, RAI14, C10orf67, CPNE2, GNG3, ATP8A1, SCN7A, ALDH3A1, RSAD2, VPREB1, CNNM4, ZFAND4, FAM3B, ASB13, TTC28, FZD3, PCDH9, RAPH1, PCDHGC3, B4GALT5, KIAA1549, IL5RA, CCDC68, MEGF11, PROX1, ENO4, GDF7, SLC7A11, UPP1, MYRFL, OLFML2A, CHL1, TSPYL5, NTN1, NLRP11, FNDC5, SCIMP, MUC16, NEIL1, SLC16A6, MSC, NELL2, MRO, METRNL, NIBAN1, KCNMB4, TRAM2, PACSIN3, PPP1R14C, TXLNB, EEPD1, DLG2, ZNF385B, CDKN2A, FAM78B, TASOR2, SULT1A1, AKAP19, LRRC56, DOCK7, TOX, SHCBP1, WNK2, DNAJC12, CABYR, DAAM1, FXYD6, BCL6, MDH1B, PCDHGC5, SIGLEC6, KCNMA1, NLK, PTPRN, SLCO3A1, MMP1, POGLUT2, PCDHGB4, USP44, AXL, SAMD15, MAPK10, CCDC144A, ARHGEF28, OXTR, PHYH, CD1C, ETV7, TREM1, CLTCL1, TRIM7, PLEKHA6, CCDC50, MYH11, KANK2, TLE1, RGS20, EFCAB13, ATRNL1, EPS8L2, SYT17, CXXC5, NREP, NET1, APCDD1, DEPP1, DPF3, SH2D3A, KCNH8, SYBU, FAM169A, PRTFDC1, TMED8, NAALADL1, SEMA3C, SERTAD4, ZC3H12D, TEKT5, GLUL, ZDHHC11B, RASGEF1B, CMPK2, SNCAIP, AKT1S1, C2orf81, SLA, PDE7B, ZNF396, RPRD1B, MMP20, SHISA3, LHX8, SLC12A8, ACP5, GCNT1, PPP1R3G, ALPL, GPC5, ADARB1, TRERF1, ZNF695, GTSF1, FSBP, CPNE3, NPTX1, FBXO16, TTLL7, PHLDB2, FCRL4, DNASE1, HLA-DOA, CXCL3, PADI2, C2CD2, ITGB3, FXYD7, ARHGAP10, P2RY12, SLC6A16, SHD, SLC2A13, MACC1, CYTH3, LRRC34, GPM6A, LHX2, GNAZ, GSN, SOCS6, IL4I1, MARCKSL1, ICA1L, CRYL1, ADAMTS7, CRIP3, ALOX15, GABRB2, FBXO10, ANGPTL6, DOK7, CHRNA5, TJP2, PLEKHH2, SCRN1, USP12, CCL17, GLI1, SLC14A2, DEF8, CLIC4, LTF, PCDHGA8, NSUN7, DLGAP3, GSTM2, GAP43, SCARB1, ZEB2, SGK1, FAM167B, XIRP1, EPDR1, CX3CL1, RASAL1, KRT5, RHOB, CDCP2, DIO3, NINL, NLRP4, CRB2, ZNF358, TGM2, IGF2BP1, VANGL2, HTR3A, RGS8, SCARA5, AK8, STXBP6, CD163, AOX1, HS2ST1, LRRC4, SLC6A9, CCDC126, CLEC17A, PIP4K2A, CYB5R2, GNG11, FAM3C, GSDME, S1PR2, FAM163B, LMO2, NTF3, CX3CR1, IL17C, RRAS2, SLC14A1, ZMIZ1, CD72, CHLSN, SLC25A42, CYP2J2, PCDHGA12, RPS6KA2, BIVM, PXDNL, GSX2, NYNRIN, PARM1, CAMK1, PTPN12, SLC30A4, TESK2, SORBS3
Column: 41467_2022_34408_MOESM9_ESM.xlsx-DElist_AvsB_bulkRNAseq-Supplementary_Data_6_Differential_gene_expression_analysis_Gene_list_from_bulk_RNA-seq_dataset
Caption: type A vs. 2 type B FL samples (Supplementary Fig. 12 and Supplementary Data **6**)  Supplementary Data 6

Genes (56): FOXO1, RHOA, BCR, SETD2, B2M, TNFRSF14, ACTB, P2RY8, ARHGEF1, BCL2, TP53, UNC5D, NOTCH1, MYD88, CPS1, CARD11, PCLO, EZH2, CREBBP, BTG2, HLA-C, CD58, SGK1, KRAS, PIM1, CD70, TNFSF9, MKI67, PRDM1, CDC50A, ZFP36L1, TNFAIP3, CD274, CD79B, H1-4, UNC5C, MEF2B, EP300, S1PR2, CD83, MYC, CIITA, RFXAP, CCND3, KMT2D, BTG1, NLRC5, BCL7A, BCL6, H1-2, MYOM2, BRAF, KLHL6, H3C2, CD36, GNA13
Column: 41467_2022_34408_MOESM10_ESM.xlsx-Panel-Supplementary_Data_7_Targeted_sequencing_Panel_composition
Caption: proportions of A, B, and NOS tumors as in the full cohort (29/18.8/52.2% vs. 2**7**)  Supplementary Data 7

Genes (36): MYD88, BTG1, TP53, TNFRSF14, BCL2, NOTCH1, SGK1, NOTCH2, STAT6, MEF2B, KMT2D, KLHL6, SOCS1, PIM1, BIRC3, CREBBP, XBP1, GNA13, CARD11, CDC50A, CIITA, TNFAIP3, DDX3X, CCND3, EZH2, SF3B1, RRAGC, B2M, PTPN1, FOXO1, POT1, ARID1A, BTK, EP300, ATM, CD79B
Column: 41467_2022_34408_MOESM10_ESM.xlsx-TarSeq_variants-Unnamed_4
Caption: proportions of A, B, and NOS tumors as in the full cohort (29/18.8/52.2% vs. 2**7**)  Supplementary Data 7

Genes (18): ARID1A, MEF2B, BTG1, TP53, KLHL6, KMT2D, SF3B1, GNA13, B2M, CREBBP, STAT6, EP300, SGK1, EZH2, CARD11, FOXO1, TNFRSF14, PIM1
Column: 41467_2022_34408_MOESM10_ESM.xlsx-TarSeq_stats-Supplementary_Data_7_Targeted_sequencing_Statistics
Caption: proportions of A, B, and NOS tumors as in the full cohort (29/18.8/52.2% vs. 2**7**)  Supplementary Data 7

Paper: PMC9646774
